Paper: PMC8790603 (part 1 of 2)
Gene lists read by software from the paper's tables and supplementary files (Rummagene). Names were converted to human gene symbols, whatever the organism studied; row order is not kept.

Column: DataSheet1.xlsx-S1_DEgenes-Supplementary_Table_1_Differentially_expression_of_genes_in_the_SCOVIDS_dataset_following_vitamin_D_supplementation_ranked_by_genome-wide_FDR_p_value
Caption: Click here for additional data file
Genes (2047): AAMP, ABCA1, ABCA10, ABCA5, ABCA9, ABCC2, ABCF2-H2BK1, ABHD17A, ABHD8, ABI1, ABRAXAS2, ACADM, ACAP3, ACBD3, ACKR1, ACTR5, ACVR2A, ADAM10, ADAM15, ADAMTS14, ADAMTS2, ADAMTS6, ADAMTS7, ADAT3, ADCK2, ADCK5, ADCY3, ADGRF5, ADGRL3, ADSS2, AEBP1, AEN, AFF1, AFF4, AFG1L, AGFG2, AGL, AGRN, AGTRAP, AHCTF1, AHNAK, AIF1L, AJM1, AK3, AKAP11, AKAP17A, AKAP8, AKAP9, AKT1, AKT2, ALDH16A1, ALDH1A1, ALDH1A3, ALDH1L1, ALDH3B1, ALDH4A1, ALG1, ALG11, ALKAL1, ALKBH1, ALKBH4, ALKBH7, ALPL, ALYREF, AMDHD2, AMIGO2, AMN, AMPD2, ANAPC11, ANGPTL1, ANKIB1, ANKMY1, ANKRD12, ANKRD13C, ANKRD13D, ANKRD18B, ANKRD20A1, ANKRD28, ANKRD52, ANO2, ANP32E, ANTXR2, AP1AR, AP2A1, AP3S1, AP5Z1, APBA3, APBB3, APCDD1, APLF, APLNR, APMAP, APOBEC3B, APOC2, APOD, APP, APPL1, APPL2, APRT, AQP3, AQR, ARAP1, ARAP3, ARFGAP1, ARFGAP2, ARHGAP12, ARHGAP21, ARHGAP42, ARHGAP45, ARHGAP5, ARHGEF10L, ARHGEF12, ARHGEF15, ARHGEF40, ARID3A, ARID4A, ARID4B, ARID5A, ARMC5, ARMC6, ARNT2, ARPP19, ARSB, ARSI, ASB1, ASB9, ASCL2, ASF1B, ASGR1, ASPSCR1, ASRGL1, ASTN2, ATAD1, ATE1, ATF6, ATG12, ATG14, ATMIN, ATOSA, ATP10D, ATP1B1, ATP5PF, ATP6V0E2, ATP6V1C1, ATP6V1D, ATP8A1, ATP9B, ATRX, ATXN3, ATXN7L3, AURKB, AZI2, AZIN2, B3GALT6, B3GAT3, B3GNT9, B4GALNT4, B4GALT2, B4GALT7, BAHD1, BAP1, BARX2, BAX, BAZ1A, BAZ1B, BAZ2B, BBOF1, BCAR1, BCLAF1, BCLAF3, BCO2, BEND7, BET1L, BHLHE41, BID, BIK, BIN1, BIRC5, BKGD, BLOC1S5, BLOC1S6, BLTP1, BLZF1, BMAL1, BMI1, BMP2K, BMP3, BMP4, BMP7, BNIP2, BNIP3L, BNIP5, BOD1L1, BOP1, BRAT1, BRINP3, BROX, BRWD3, BTBD7, BTBD9, BUB1, BUD23, BUD31, C11orf58, C12orf56, C15orf40, C18orf32, C19orf25, C1D, C1QTNF5, C21orf58, C2CD5, C2orf72, C2orf76, C8orf82, CA3, CACNB3, CACTIN, CALCOCO2, CALCRL, CALM2, CAMK4, CAMSAP3, CAPN10, CAPN12, CAPN15, CAPN6, CAPN7, CAPS, CARD19, CARF, CARHSP1, CARS2, CASP2, CASP8AP2, CAST, CBLB, CBLL1, CBX2, CBX4, CBX8, CC2D2B, CCDC121, CCDC122, CCDC152, CCDC170, CCDC174, CCDC175, CCDC18, CCDC186, CCDC191, CCDC22, CCDC28B, CCDC50, CCDC61, CCDC66, CCDC71, CCDC78, CCDC82, CCDC88B, CCDC90B, CCDC91, CCL20, CCND1, CCND3, CCNF, CCNO, CCNT2, CCP110, CCR10, CCR3, CD14, CD164, CD2AP, CD320, CD3E, CD46, CD58, CD8B, CD93, CDC42BPA, CDC42EP1, CDC42EP3, CDC42EP5, CDC5L, CDC7, CDCA3, CDCA5, CDH11, CDH24, CDH5, CDK10, CDK11B, CDK13, CDK16, CDK2, CDK4, CDK5R1, CDK8, CDPF1, CDT1, CDX2, CENPB, CENPC, CENPM, CENPX, CEP112, CEP126, CEP131, CEP162, CEP350, CEP63, CEP70, CEP72, CEP85, CEP95, CEPT1, CERK, CFAP263, CFAP36, CFAP410, CFAP97, CFDP1, CFP, CGREF1, CHCHD6, CHD1, CHD2, CHD3, CHD6, CHD9, CHDH, CHID1, CHLSN, CHMP3, CHMP4A, CHMP5, CHRNB1, CHST12, CHST2, CHSY3, CHTF18, CHURC1, CIAO3, CIMAP1B, CIRSR, CISH, CLC, CLDN5, CLEC11A, CLGN, CLIP1, CLK1, CLN6, CLPX, CLTRN, CNGA1, CNNM3, CNOT2, CNOT3, COL15A1, COL16A1, COL17A1, COL18A1, COL1A1, COL1A2, COL4A5, COL5A1, COL5A3, COL7A1, COLGALT1, COMT, COPS2, COQ4, COTL1, COX11, COX20, CPEB2, CPEB3, CPLANE2, CPXM1, CRABP1, CRACR2B, CREBL2, CRELD2, CRHBP, CRIP2, CRYBG3, CSDE1, CSKMT, CSNK1E, CSNK1G2, CSNK1G3, CSNK2A1, CSPP1, CTBP1, CTBS, CTDSP1, CTDSPL2, CTNNBIP1, CTR9, CTSL, CTSO, CTTNBP2NL, CTU1, CTU2, CUL2, CUL3, CUL4B, CWC22, CWC27, CWF19L2, CXXC5, CYB561, CYB561D1, CYB561D2, CYBA, CYBRD1, CYGB, CYP2C8, CYP4V2, CYREN, D2HGDH, DAAM2, DACH1, DACT1, DAGLA, DAZAP1, DBNL, DCAF6, DCAKD, DCP1B, DCTD, DCTN1, DCTN4, DCTN6, DCTPP1, DCUN1D1, DCUN1D4, DDX1, DDX28, DDX39A, DDX46, DDX50, DDX51, DDX54, DDX56, DEF8, DEGS2, DEK, DENND4C, DENND5B, DENR, DGCR6, DGCR8, DGKQ, DHFR2, DHRS13, DIRAS1, DIS3, DLG1, DLG3, DLL1, DMXL2, DNAH7, DNAI4, DNAJB14, DNAJB6, DNAJC1, DNAJC13, DNAJC19, DNAJC21, DNAJC5, DNAJC8, DNMBP, DNPH1, DOCK1, DOK1, DOK2, DORIP1, DPAGT1, DPF3, DPH3, DPP4, DPP7, DPP8, DPY30, DRC8, DSC2, DSEL, DSP, DST, DTL, DTWD1, DTYMK, DUS1L, DUS2, DUS3L, DUSP7, DVL1, DYNC1I2, DYNC2I1, DYNC2LI1, DYNLRB1, DYNLT3, DYSF, E2F1, E4F1, EBAG9, ECHDC3, ECI1, ECM1, ECSIT, EDNRA, EEIG1, EFCAB13, EFCAB14, EFHD2, EGFL7, EGFL8, EGLN2, EHD3, EIF1B, EIF2AK3, EIF3A, EIF3J, EIF3K, EIF4E3, EIF4G3, EIF5A, EIF5A2, EIPR1, ELAPOR1, ELAVL1, ELAVL4, ELF2, ELMOD2, ELN, ELOVL4, EMC1, EMC10, EMC2, EMC7, EMID1, EMILIN2, EML3, EMP1, ENAH, ENGASE, ENHO, ENPP1, EPC2, EPHB4, EPN3, EPOR, EPS8, ERAL1, ERBIN, ERCC6L2, ERF, ERGIC2, ERRFI1, ESAM, ESCO1, ESF1, ESS2, ETFDH, EVI2B, EVI5, EXOC1, EXOC5, EXOC6B, EXOSC5, EXPH5, EXTL2, EZR, F12, FAAP100, FAAP20, FAH, FAIM, FAM110A, FAM124B, FAM47E-STBD1, FAM76B, FAM8A1, FANCG, FANCI, FARSA, FASTK, FASTKD4, FAT1, FBN2, FBXL14, FBXL15, FBXL19, FBXL6, FBXL8, FBXO10, FBXO32, FBXO36, FBXO41, FBXO48, FBXO6, FBXW7, FCSK, FDXR, FEM1C, FERRY3, FES, FEZ2, FGD6, FGF9, FGFR1OP2, FGFR4, FHL3, FHOD1, FICD, FKBP3, FKBP8, FLOT2, FLT1, FLVCR1, FLYWCH1, FMNL2, FMO4, FMR1, FNDC4, FNIP1, FNIP2, FOXD2, FOXJ3, FRA10AC1, FRMD8, FRS3, FSCN1, FUBP3, FUT6, FXR1, FZD8, G3BP2, G6PC3, GABPA, GALK1, GALNT1, GALNT7, GALT, GANAB, GAR1, GAREM1, GAS2L1, GAS6, GATA2, GCAT, GCC2, GCDH, GCFC2, GCHFR, GCNT4, GCOM1, GDAP2, GEMIN4, GFOD2, GGCX, GGNBP2, GIMAP1, GIMAP6, GIN1, GINM1, GINS2, GKAP1, GLI4, GLIPR2, GLS2, GLYCTK, GLYR1, GMCL1, GMEB2, GMPPB, GNAL, GNAS, GNB1L, GNB2, GNG12, GOLGA4, GOLGA7B, GOLGB1, GOLIM4, GON4L, GPAA1, GPAT2, GPATCH11, GPBP1, GPBP1L1, GPC1, GPNMB, GPR108, GPR143, GPR146, GPR34, GPS1, GPSM1, GPX1, GRAP2, GRID1, GRIP1, GRK2, GRK6, GSTCD, GTF2A1, GTF2A2, GTF2H1, GTF2H2C, GTF3C5, GTPBP10, GTPBP6, GXYLT1, H1-10, H1-4, H2AC12, H2AC14, H2AC15, H2AC16, H2AC17, H2AC20, H2AC21, H2AC25, H2AC4, H2AC7, H2AX, H2BC10, H2BC12, H2BC14, H2BC15, H2BC18, H2BC21, H2BC26, H2BC3, H2BC6, H3C1, H3C10, H3C11, H3C12, H3C13, H3C14, H3C4, H3C8, H4C1, H4C14, HACL2, HAGHL, HAPLN3, HAT1, HAUS5, HAUS7, HCFC2, HDAC2, HDAC7, HDHD5, HEATR5A, HELZ2, HEMK1, HERC4, HES2, HES4, HEYL, HGF, HGH1, HHIP, HHLA2, HIC1, HIC2, HIF1AN, HIP1R, HIVEP1, HK2, HK3, HM13, HMGA1, HMGXB3, HNRNPA2B1, HNRNPH2, HNRNPH3, HNRNPU, HOOK3, HOXA13, HOXB8, HOXD12, HPN, HRH1, HRH2, HROB, HSD17B13, HSH2D, HSPA12B, HSPBP1, HTATSF1, HUS1B, IBA57, IDH2, IDUA, IFIH1, IFITM1, IFITM2, IFITM3, IFNAR1, IFT25, IFT54, IFT56, IFT70A, IFT74, IFT81, IFT88, IGBP1, IGDCC4, IGFBP2, IGFLR1, IGSF8, IHH, IK, IKBKG, IKZF5, IL13RA2, IL9R, IMP3, IMPDH1, INTS11, INTS12, IPMK, IPO9, IQGAP1, IQGAP2, IRAK1, IRF2BP1, IRF2BPL, IRF5, ISCU, ISOC2, ISYNA1, ITFG1, ITGAV, ITGB1, ITPA, ITPR2, ITSN1, ITSN2, IVNS1ABP, IWS1, IZUMO4, JAG2, JMJD1C, JMJD7-PLA2G4B, JMJD8, JRKL, KANK3, KANK4, KAT2A, KATNB1, KAZN, KCNN4, KCTD15, KCTD9, KDM7A, KDR, KIAA0930, KIAA1143, KIAA1217, KIDINS220, KIF13B, KIF16B, KIF1B, KIF26A, KIF3A, KIF5B, KIFBP, KIFC1, KIT, KIZ, KLF3, KLHL20, KLHL25, KLHL36, KLHL41, KLK4, KMT5B, KRCC1, KREMEN1, KRR1, KTN1, L3MBTL3, LAGE3, LAMA3, LAMTOR5, LAPTM4B, LARP4, LARP7, LAT, LCN6, LCOR, LDHA, LDLRAP1, LEFTY1, LFNG, LGALS8, LGR4, LHFPL2, LIG1, LIG4, LIMD1, LIME1, LIMK2, LIN7C, LIPT2, LLGL1, LLPH, LMBRD2, LMF2, LMNB2, LMO2, LMO7, LOC102724159, LOC122513141, LOC728743, LONP1, LOXL3, LPCAT1, LRFN4, LRIF1, LRP3, LRRC14, LRRC24, LRRC26, LRRC40, LRRC45, LRRC49, LRRFIP1, LSM7, LSM8, LTBP4, LTC4S, LTN1, LUC7L2, LUZP1, LYRM7, LZIC, LZTS2, MACC1, MACROD1, MACROH2A1, MAD2L2, MADCAM1, MAF1, MAFK, MAGED4B, MAGI1, MAGOH, MAL2, MAMDC4, MAN1A1, MAN2C1, MANEAL, MAP2, MAP2K2, MAP2K4, MAP2K7, MAP3K10, MAP3K11, MAP3K13, MAP3K2, MAP7D2, MAPK7, MAPKAPK3, MATK, MATR3, MBD3, MBIP, MBLAC1, MBNL2, MBOAT2, MBOAT7, MC1R, MCM2, MCM5, MCM7, MCOLN3, MCRIP1, MCRIP2, MED26, MEF2A, MERTK, METRN, METTL26, MEX3D, MFAP1, MFAP3L, MFF, MFSD12, MGA, MGAT1, MIA2, MIB2, MICU2, MID1IP1, MIER1, MIER2, MIER3, MIF, MIGA1, MIGA2, MIIP, MIPEP, MLF2, MMP1, MMP19, MMP23B, MNX1, MOB1B, MOB4, MORC2, MORC3, MORF4L1, MORN2, MOSPD1, MOSPD2, MPHOSPH10, MPHOSPH8, MPV17, MRC1, MRGBP, MRI1, MROH7, MRPL23, MRPL41, MRPL55, MRPL9, MRPS26, MRPS31, MSH5, MSR1, MTCH1, MTDH, MTIF3, MTLN, MTMR11, MTREX, MTRF1, MTX1, MXD4, MYCT1, MYG1, MYNN, MYO3A, MYOC, MYSM1, MZT2A, MZT2B, N4BP2L2, NACC1, NADSYN1, NAGLU, NAPG, NARS1, NAT9, NAXE, NCAPD3, NCAPG2, NCAPH2, NCK1, NCK2, NCLN, NCOA1, NCOR1, NDFIP1, NDUFA5, NDUFAF3, NDUFB11, NDUFS4, NDUFS7, NDUFS8, NDUFV1, NEDD4, NEIL2, NEK1, NEK11, NELFB, NEMF, NENF, NES, NET1, NFATC4, NFE2L1, NFE2L2, NFKBIZ, NFX1, NFYB, NHERF2, NHP2, NIPBL, NKAPD1, NLE1, NME3, NMUR1, NOC4L, NOD2, NOL10, NOL8, NOS3, NOTCH1, NOTCH2NLB, NOTCH3, NOXA1, NOXO1, NOXRED1, NPAT, NPDC1, NPM3, NR1D2, NR2C2AP, NRCAM, NSA2, NSRP1, NT5C3B, NT5E, NT5M, NTHL1, NTMT1, NTRK3, NUB1, NUBP2, NUCLEOLIN, NUDCD3, NUDT12, NUDT16L1, NUDT22, NUDT4, NUDT8, NUP133, NUP210, NUP62, NXT1, NYNRIN, OCIAD1, ODR4, OGA, OGFOD2, OGFOD3, OGFR, OLFM4, OMG, OPLAH, OPTN, OSBPL11, OSBPL1A, OSBPL5, OSBPL9, OSTM1, OTUD7B, OXR1, P2RX1, P3H4, P4HA1, P4HTM, PACC1, PAFAH1B1, PAFAH1B3, PAG1, PAGR1, PAIP1, PAIP2, PAK1, PAOX, PAPOLA, PAPPA, PAQR7, PARD3, PARD3B, PARD6B, PARG, PARP10, PARP4, PASK, PAXX, PCCA, PCDH12, PCDHGC3, PCGF5, PCM1, PCMTD1, PCOLCE, PCOLCE2, PCYT1A, PDCL, PDCL3, PDE1C, PDE8A, PDGFB, PDIA5, PDS5B, PEAR1, PEG10, PEMT, PEX10, PEX16, PFDN4, PFKFB4, PGF, PGGHG, PGRMC2, PGS1, PHACTR2, PHACTR4, PHAX, PHB2, PHC2, PHETA1, PHETA2, PHF19, PHF20L1, PHF3, PHIP, PHLPP2, PHOSPHO2, PIAS1, PICALM, PIDD1, PIGC, PIGQ, PIH1D1, PIK3C2A, PIK3CA, PIK3R1, PIM3, PIMREG, PIP5K1B, PITX1, PJA2, PKN2, PKN3, PKP3, PLA1A, PLA2G6, PLAT, PLCXD1, PLCXD3, PLD4, PLEKHA1, PLEKHF1, PLEKHG5, PLEKHH3, PLOD2, PLS1, PLVAP, PLXNA4, PLXND1, PNISR, PNN, PNPLA8, PNPO, PODXL2, POF1B, POLB, POLD2, POLG, POLL, POLM, POLR2K, POLR2L, POLR3H, POM121C, POP7, PPFIA3, PPHLN1, PPIF, PPIG, PPL, PPM1A, PPM1F, PPM1H, PPM1J, PPP1CB, PPP1R12A, PPP1R15A, PPP1R1B, PPP1R2, PPP1R36, PPP1R37, PPP2CB, PPP2R1A, PPP2R2A, PPP2R3A, PPP3CA, PPP4R3B, PRKACA, PRKAR2B, PRMT1, PRMT6, PROCR, PROM2, PROSER2, PRPF18, PRPF38A, PRR5, PRR7, PRRC2C, PRRX2, PRSS12, PRSS23, PSEN1, PSIP1, PSMB10, PSMC4, PSMC6, PSME3IP1, PTBP1, PTEN, PTGDR2, PTGER2, PTGES2, PTGIR, PTGR2, PTPA, PUF60, PUM2, PUS10, PUSL1, PWWP2B, PYCARD, PYCR2, PYCR3, PYGO2, PYROXD1, QPCTL, QTRT1, R3HDM4, RAB12, RAB18, RAB21, RAB22A, RAB40C, RAB43, RAB5A, RAB6A, RABAC1, RABEP1, RABEP2, RAC3, RAD50, RAD51D, RAD54L, RAD9A, RADX, RAI14, RAMP2, RAMP3, RANBP2, RANGAP1, RAP1A, RAP1B, RARB, RARG, RASA1, RASIP1, RASL11A, RASSF1, RASSF6, RASSF7, RAVER2, RB1CC1, RBAK, RBBP9, RBFOX1, RBM10, RBM14, RBM23, RBM26, RBM27, RBM39, RBM41, RBM42, RBP1, RBP5, RBPJ, RCAN1, RCBTB2, RCC1, RCC1L, RCC2, RCOR3, RDH13, RECQL4, REEP3, REEP6, RELL2, REPIN1, RET, RETREG1, REV3L, REX1BD, REXO1, RFC1, RFC5, RFLNB, RFX1, RGMB, RGPD6, RGS1, RGS11, RGS14, RGS19, RGS6, RHBDD3, RHEB, RHOT2, RHPN1, RIDA, RIGI, RIMOC1, RIOK3, RLN1, RMDN1, RMDN3, RMND5B, RNASEH2C, RND3, RNF103, RNF112, RNF114, RNF123, RNF126, RNF146, RNF181, RNF187, RNF19A, RNF20, RNF220, RNH1, RNMT, RNPEPL1, ROCK2, RPAP1, RPAP2, RPGR, RPL10, RPL13, RPL18, RPL18A, RPL29, RPLP2, RPS15, RPS28, RPS6KA2, RPS6KA4, RPS6KB2, RPUSD1, RPUSD2, RRAGC, RRM2, RSBN1L, RSF1, RSL24D1, RSRC2, RTN4R, RUFY1, RUNDC3B, RUNX1, RUSF1, RUVBL2, RWDD1, RXRA, RYK, S1PR1, SAMD11, SAMD14, SAMD15, SAMD4A, SAP30L, SAPCD2, SARS2, SBDS, SBF1, SBNO1, SC5D, SCAF11, SCAND1, SCAPER, SCFD1, SCG2, SCO2, SCRIB, SCRN2, SDAD1, SDF2L1, SDHAF1, SDK2, SEC61A1, SEC62, SECISBP2L, SELENOH, SELENOO, SELP, SEMA3E, SEMA6A, SEMA6C, SENP2, SENP6, SENP7, SEPTIN10, SEPTIN7, SEPTIN9, SERF1A, SERINC1, SERPINH1, SETD2, SETD3, SETX, SF3B2, SF3B6, SFR1, SFXN2, SGSH, SGSM3, SH2B1, SH2D3C, SH3BGRL, SH3D19, SH3GL2, SH3GLB1, SH3TC1, SHARPIN, SHD, SHMT1, SHMT2, SHOC2, SHTN1, SIGIRR, SIGLEC5, SIGLEC7, SIVA1, SKAP2, SKP1, SKP2, SLC12A9, SLC17A4, SLC1A1, SLC25A10, SLC25A16, SLC25A36, SLC25A39, SLC25A43, SLC25A46, SLC25A53, SLC2A13, SLC2A4RG, SLC30A4, SLC33A2, SLC35B2, SLC35B4, SLC35H1, SLC37A2, SLC38A10, SLC38A11, SLC38A9, SLC39A3, SLC3A1, SLC40A1, SLC41A2, SLC41A3, SLC43A2, SLC45A3, SLC49A3, SLC4A2, SLC61A1, SLC66A2, SLC75A1, SLC7A11, SLC9A2, SLCO4A1, SLF2, SLK, SLMAP, SLTM, SLU7, SMAD6, SMAP1, SMARCA5, SMARCAD1, SMC3, SMC6, SMIM44, SMOC2, SMOX, SMPDL3A, SNAI2, SNAI3, SNAP47, SND1, SNED1, SNORC, SNRPA, SNRPB, SNRPB2, SNTB1, SNW1, SNX13, SNX14, SNX17, SNX5, SOD3, SON, SORD, SOS1, SOS2, SOSTDC1, SOWAHC, SOX12, SP6, SPA17, SPAG9, SPARC, SPAST, SPATS2L, SPC24, SPECC1L, SPHK1, SPIN1, SPINK4, SPOCD1, SPON2, SPPL2B, SPRYD7, SPTBN1, SPTSSA, SREK1, SREK1IP1, SRGAP1, SRM, SRMS, SRP14, SRP19, SRP54, SRPX2, SRRM1, SRSF10, SRSF4, SRSF9, SS18, SSBP1, SSBP4, SSNA1, SSPN, ST18, ST20-MTHFS, ST3GAL2, ST3GAL6, ST6GALNAC4, ST8SIA6, STAG1, STAG2, STAM2, STAU1, STAU2, STEAP2, STEAP3, STIMATE, STING1, STK11, STK25, STK38L, STMN3, STPG1, STRBP, STRN, STUB1, STX12, STX19, STX7, STX8, STXBP3, SUB1, SULT1B1, SUN2, SUPT6H, SUV39H1, SUZ12, SV2A, SV2C, SVIL, SWT1, SYF2, SYK, SYNDIG1, SYNE4, SYNGR2, SYTL1, TAB2, TAB3, TAC3, TACC1, TACC3, TAF3, TAF4, TAF6L, TAL1, TALDO1, TAMALIN, TANGO2, TANK, TAOK2, TAOK3, TARBP2, TARS1, TARS2, TAS1R3, TASOR, TATDN1, TAX1BP1, TBC1D10A, TBC1D15, TBC1D16, TBC1D23, TBC1D24, TBCA, TBK1, TBX2, TCAF2, TCEAL1, TCEAL9, TCF21, TCIRG1, TCP11L1, TDRD3, TEDC1, TEDC2, TELO2, TENT2, TEPSIN, TERF1, TESC, TESMIN, TFPI, TFPI2, TGM2, THAP5, THAP6, THBS4, THEM6, THOC2, THOC6, THOP1, THRB, THSD1, THSD4, THUMPD2, THY1, TIMM13, TIMM17B, TIMM21, TIMM50, TIMP4, TJP1, TK1, TKFC, TKT, TLE2, TLK1, TM4SF18, TMC6, TMCC1, TMED1, TMED3, TMED4, TMED5, TMED9, TMEM101, TMEM102, TMEM119, TMEM121, TMEM125, TMEM129, TMEM144, TMEM147, TMEM160, TMEM204, TMEM205, TMEM237, TMEM250, TMEM255B, TMEM258, TMEM259, TMEM38A, TMEM39A, TMEM50A, TMEM8B, TMEM9, TMIGD2, TMOD3, TMSB15B, TNFRSF25, TNFRSF4, TNFSF13, TNFSF15, TNIP2, TNKS2, TNNT2, TNRC6A, TOGARAM1, TONSL, TOP1, TOP2B, TOP3B, TOPBP1, TOPORS, TOR1AIP1, TOR4A, TOX, TP53I11, TP53I13, TPGS1, TPGS2, TPM1, TPR, TPRA1, TPSB2, TPST2, TRA2A, TRABD, TRADD, TRAF2, TRAF6, TRAP1, TRAPPC13, TRAPPC6A, TRIM11, TRIM65, TRIM68, TRIP12, TRIP13, TRMT1, TRMT13, TRMU, TRPM2, TRPM7, TRPV2, TSC22D4, TSLIG1, TSLIG2, TSPAN11, TSPAN14, TSPO, TSR3, TSSC4, TTC17, TTC33, TTC39B, TUBGCP6, TUFM, TUSC1, TUT7, TVP23A, TWF1, TXLNG, TXNL1, TXNRD2, TYMP, TYRO3, TYSND1, U2AF2, U2SURP, UACA, UBA5, UBE2B, UBE2K, UBE2S, UBE2T, UBE2V2, UBE2W, UBE3A, UBE4A, UBR3, UBR5, UBTD1, UBXN2B, UBXN7, UFL1, UFSP1, UNC119, UNC119B, UNC93B1, UNG, UPF1, UPF2, UPF3B, UPK3A, UQCC4, UQCRB, URM1, USHBP1, USO1, USP1, USP12, USP16, USP21, USP22, USP25, USP43, USP48, USP49, USP5, USP53, UVSSA, VAMP3, VAMP4, VAMP7, VAPA, VCPIP1, VEZF1, VEZT, VIRMA, VPS13A, VPS29, VPS36, VPS41, VPS50, VPS54, VRK3, VSTM2A, VTA1, WASHC2C, WASHC5, WASL, WBP4, WDR18, WDR20, WDR25, WDR44, WDR5, WDR55, WDR62, WDR72, WDR90, WIPF2, WIZ, WRAP53, WTAP, WTIP, XPO6, XRCC3, XRCC4, XRN1, XYLT2, YDJC, YIF1A, YIF1B, YIPF2, YPEL5, YTHDC1, ZBTB38, ZBTB42, ZBTB45, ZBTB46, ZC3H13, ZC3H14, ZC3H15, ZC3H4, ZC3H6, ZC3H7B, ZCCHC14, ZDHHC21, ZFP28, ZFP91, ZFR, ZFYVE16, ZGPAT, ZHX1, ZMYND11, ZMYND19, ZNF112, ZNF141, ZNF148, ZNF160, ZNF184, ZNF189, ZNF219, ZNF226, ZNF254, ZNF260, ZNF292, ZNF296, ZNF324, ZNF326, ZNF350, ZNF37A, ZNF428, ZNF432, ZNF433, ZNF439, ZNF440, ZNF441, ZNF449, ZNF471, ZNF484, ZNF496, ZNF497, ZNF506, ZNF524, ZNF528, ZNF536, ZNF561, ZNF562, ZNF570, ZNF572, ZNF574, ZNF577, ZNF585B, ZNF600, ZNF608, ZNF624, ZNF638, ZNF644, ZNF654, ZNF668, ZNF672, ZNF674, ZNF681, ZNF687, ZNF696, ZNF699, ZNF701, ZNF706, ZNF721, ZNF74, ZNF771, ZNF773, ZNF775, ZNF777, ZNF782, ZNF787, ZNF792, ZNF830, ZNF837, ZNF845, ZNF883, ZNF91, ZNG1E, ZNHIT6, ZRANB2, ZSCAN26
